Paper: PMC7419738
Source: Rummagene, which extracts columns of genes from supplementary tables. Genes are given as human symbols even where the study used another organism, and not in the table's order.

Column: main.nxml--Symbol
Caption: IPA to predict the transcriptional regulators most likely activated in HSCs by dmPGE2 alone (**Table 2**)  Top 10 Transcription Regulators with Predicted Activation in HSCs by dmPGE2 AloneCREB1STAT3SMAD3CREMNUPR1STAT6FOXL2TP63EGR1TCF7L2
Genes (10): CREB1 CREM EGR1 FOXL2 NUPR1 SMAD3 STAT3 STAT6 TCF7L2 TP63
